Paper: PMC11000384
Gene lists read by software from the paper's tables and supplementary files (Rummagene). Names were converted to human gene symbols, whatever the organism studied; row order is not kept.

Column: 13073_2024_Article_1307.nxml-Table_3-Gene
Genes (8): ABCG8 CABP4 CASR CBS CYP1B1 LDLR MEF2A TBX5

Column: 13073_2024_Article_1307.nxml-Table_5-Gene
Genes (13): DNAJC15 DNAJC22 FMR1NB HHAT HLF ITPK1 LGI3 MARCHF10 PAX2 RGCC RPS6KA3 STK32C TFR2

Column: 13073_2024_1307_MOESM1_ESM.xlsx-Table_S3-Table_S3_P_LP_variants_in_the_Mendelian_genes_set_in_the_Qatari_genomes
Genes (699): AAAS AAR2 ABCA12 ABCA4 ABCB11 ABCB4 ABCB6 ABCC1 ABCC2 ABCC6 ABCC8 ABCG5 ABCG8 ABHD12 ABHD5 ACADM ACADS ACADSB ACADVL ACAT1 ACO2 ACSF3 ACY1 ADAMTS13 ADAMTS17 ADAMTS18 ADAMTSL2 ADAMTSL4 ADAT3 ADRA2B AEBP1 AGA AGBL1 AGBL5 AGL AGPAT2 AGXT AHI1 AHSG AIPL1 AK2 ALDH7A1 ALDOB ALG3 ALMS1 ALPL AMBN AMN ANLN ANO10 ANO5 ANTXR2 ANXA11 AP4M1 APOC3 APOE APTX ARL13B ARSA ARSB ASB10 ASCC1 ASL ASNS ASPA ASPM ASS1 ASXL1 ASXL3 ATL1 ATM ATP6V0A2 ATP6V1B1 ATP7B B4GALT7 BARD1 BBS1 BBS4 BBS5 BBS9 BCHE BCKDHA BCKDHB BCS1L BEST1 BIN1 BLM BPGM BRCA1 BRCA2 BSND BTD BUB1B C12orf57 C19orf12 C1QA C2CD3 C7 C8B C9 CA2 CA5A CABP2 CABP4 CACNA1A CANT1 CAPN3 CASP10 CASR CBS CC2D1A CC2D2A CCDC39 CCN6 CCNO CD207 CD36 CDAN1 CDC45 CDH23 CDH3 CDK10 CDK20 CENPE CEP152 CEP290 CFAP418 CFC1 CFTR CHRNG CLASP1 CLCN1 CLDN16 CLN3 CLN5 CLRN1 CLTCL1 CNGA3 CNGB1 COG6 COL4A1 COL4A3 COL4A4 COL6A2 COL7A1 COLQ COX15 CPT1A CRAT CRB1 CRBN CREB3L3 CRX CRYAB CRYBB1 CRYGA CSPP1 CTC1 CTRC CTSA CTSF CTSK CTU2 CUL7 CYP11B1 CYP17A1 CYP1B1 CYP2R1 CYP2U1 CYP4F22 CYP4V2 D2HGDH DARS2 DCAF17 DCAF6 DDC DES DHCR7 DHTKD1 DIAPH1 DLL3 DMGDH DMXL2 DNA2 DNAAF3 DNAH11 DNAH5 DNAH9 DNAJB6 DOCK8 DOK7 DPAGT1 DPY19L2 DPYS DUOX2 DUSP6 DYNC2H1 DYSF ECHS1 ECM1 EDAR EIF2AK3 EIF2B2 ELAC2 ENAM ENO3 ENPP1 EOGT EPCAM ERBB3 ERCC6 ERCC8 ETFA ETFDH EVC EXOC4 EXOSC3 EXOSC9 EYS F11 F5 F7 FA2H FAH FAM186B FAM20A FAM20C FANCA FANCC FANCD2 FARS2 FAT1 FBXL4 FBXO11 FECH FGA FGF3 FGF8 FGFR3 FKBP10 FKRP FKTN FLG FMO3 FOXC1 FOXRED1 FREM1 FRRS1L FTCD FUS FUT1 FYCO1 GAA GAL3ST2 GALC GALK1 GALNS GALNT14 GALNT3 GALT GBA1 GBE1 GCH1 GCK GCLC GDAP1 GDF3 GDF6 GFM1 GHR GHRHR GIGYF2 GJA8 GJB2 GJB6 GLB1 GLDC GLRA1 GLYCTK GM2A GMPPB GNAT2 GNE GNPAT GNPTAB GNPTG GNRHR GPIHBP1 GPR179 GRHL3 GRHPR GRK1 GRXCR1 GTPBP3 GUSB GYS2 HBA1 HBA2 HBB HESX1 HEXA HEXB HGD HLCS HMBS HNF4A HNRNPU HOGA1 HPS1 HPS5 HR HSD17B3 HSD3B2 HTR1A HTRA1 IARS2 IDUA IFT122 IFT172 IFT43 IFT81 IGFBP7 IGHMBP2 IL10RA IL11RA IL12RB1 IL36RN ILDR1 IMPG2 INO80 INPP5E INS INSL3 INSR IQCB1 IQCE IQSEC1 ITGA3 ITGA8 ITGB3 ITGB6 IYD JAG1 KANK2 KCNA4 KCNA5 KCNJ10 KCNQ1 KCNV2 KDM2B KERA KHDC3L KIAA0586 KIF5B KISS1R KLF11 KLHL10 KNG1 KRIT1 KRT14 KRT16 KRT8 KRT83 L2HGDH LAMA2 LARS2 LDLR LHFPL5 LIPA LMF1 LMNA LPAR6 LPIN2 LPL LRPPRC LRRK2 LSS LTBP2 LZTR1 MAP3K1 MAPT MC4R MCCC1 MCCC2 MCM2 MCM8 MCOLN1 MEF2A MERTK METTL23 MFSD8 MGP MICU1 MKKS MKS1 MLC1 MLLT1 MMAB MMACHC MME MMP13 MMUT MOCS1 MPDZ MPI MPL MRPS7 MTFMT MTHFR MTHFS MTO1 MUTYH MVK MYBPC3 MYH7 MYMK MYO18B MYO5B MYO6 MYO7A MYO9A MYOM1 NAGLU NANOS1 NBAS NBN NCF4 NDUFAF1 NDUFAF3 NDUFB3 NDUFV1 NEB NEK4 NF1 NIPAL4 NLRP7 NMNAT1 NOTCH1 NPC1 NPHP4 NPHS1 NPHS2 NR2E3 NR5A1 NRL NRXN3 NSUN2 NTRK1 OAT OCA2 OPLAH ORC6 OTOF OTOG OTOGL OXCT1 PADI3 PAH PARK7 PATL2 PCCA PCCB PCDH15 PCDHB4 PCNT PDE11A PDE6A PDE6B PDE6C PDE6H PDHA2 PEX10 PEX12 PEX26 PEX7 PGAM2 PGAP3 PHGDH PIAS1 PIEZO1 PIGB PIGL PINK1 PKHD1 PKLR PKP2 PLA2G6 PLCD1 PLCE1 PLD1 PLG PLOD1 PMFBP1 PMM2 PMPCA PMS2 PNPO POC1A POLG POLH POLR1C POLR3A POLR3B POMGNT1 POMT1 POR POU4F3 PPIP5K2 PRICKLE1 PROC PRRT2 PRSS56 PTH PTPN11 PTPN23 PTS PYCR1 PYGL PYGM QARS1 RAD50 RAG1 RAG2 RARS1 RARS2 RBBP8 RDH12 REC8 RECQL4 RET RLBP1 RNASEH1 RNASEH2A RNASEH2B RNASEH2C RNF213 ROBO4 ROS1 RPE65 RPGRIP1 RPS6KC1 RSPH1 RSPH3 RSPH4A RSPH9 RSPO4 RTN2 RYR1 SAMD9 SASH1 SCARF2 SCN5A SCNN1A SCO2 SEC23B SEC24D SEMA3E SEPSECS SERPINA1 SERPINC1 SETD1A SGCA SGSH SH3TC2 SI SIX5 SKIC2 SLC12A3 SLC17A5 SLC18A2 SLC19A3 SLC20A2 SLC22A5 SLC25A13 SLC26A3 SLC26A4 SLC29A3 SLC2A1 SLC2A10 SLC2A9 SLC34A1 SLC37A4 SLC45A1 SLC4A1 SLC52A3 SLC5A2 SLC6A19 SLC7A9 SLC9A3 SMG9 SMPD1 SNX10 SPATA7 SPECC1L SPG11 SPG7 SPTA1 SRD5A2 SRP72 STAC3 STAG3 STXBP2 SUN5 SURF1 TAC3 TARDBP TBCD TBCE TBCK TBX5 TBX6 TCTN1 TCTN2 TDRD9 TECRL TEK TENM4 TGFBI TGIF1 TGM1 TGM5 TH THOC6 THSD1 TIMM50 TK2 TLE6 TMC1 TMEM107 TMEM127 TMEM138 TMEM237 TMEM67 TMIE TMPRSS3 TNFRSF13B TNNI3 TOE1 TONSL TOPORS TOR1A TPI1 TPO TRAK1 TRAPPC11 TREX1 TRIOBP TRMT1 TRMU TRPM1 TRRAP TSEN54 TSLIG3C TTC7A TTN TTR TUBGCP6 TXNL4A TYK2 TYR TYRP1 UBA5 UBE3B UBN1 UBR1 UCP3 UFC1 UNC13D UNC80 UPB1 UQCRC2 UROD UROS USH1G USH2A VHL VPS13B VSX2 VWA2 VWF WDPCP WDR11 WDR19 WDR62 WNK1 WNT10A WNT7A WRN XDH XIRP1 XPC XRCC4 YARS2 ZFYVE26 ZMPSTE24 ZNF335 ZNF423 ZNF469 ZNF526

Column: 13073_2024_1307_MOESM1_ESM.xlsx-Table_S3-Unnamed_16
Genes (689): AAAS AAR2 ABCA12 ABCA4 ABCB11 ABCB4 ABCB6 ABCC1 ABCC2 ABCC6 ABCC8 ABCG5 ABCG8 ABHD12 ABHD5 ACADM ACADS ACADSB ACADVL ACAT1 ACO2 ACSF3 ACY1 ADAMTS13 ADAMTS17 ADAMTS18 ADAMTSL2 ADAMTSL4 ADAT3 AEBP1 AGA AGBL5 AGL AGPAT2 AGXT AHI1 AHSG AIPL1 AK2 ALDH7A1 ALDOB ALG3 ALMS1 ALPL AMBN AMN ANLN ANO10 ANO5 ANTXR2 ANXA11 AP4M1 APOC3 APOE APTX ARL13B ARSA ARSB ASB10 ASCC1 ASL ASNS ASPA ASPM ASS1 ASXL1 ASXL3 ATL1 ATM ATP6V0A2 ATP6V1B1 ATP7B B4GALT7 BARD1 BBS4 BBS9 BCHE BCKDHB BCS1L BEST1 BIN1 BLM BPGM BRCA1 BRCA2 BSND BTD BUB1B C12orf57 C19orf12 C1QA C2CD3 C7 C8B C9 CA2 CA5A CABP2 CABP4 CACNA1A CANT1 CAPN3 CASP10 CASR CBS CC2D1A CC2D2A CCN6 CCNO CD207 CD36 CDAN1 CDC45 CDH23 CDH3 CDK10 CDK20 CENPE CEP152 CEP290 CFAP418 CFC1 CFTR CHRNG CLASP1 CLCN1 CLDN16 CLN3 CLN5 CLRN1 CLTCL1 CNGA3 CNGB1 COG6 COL4A1 COL4A3 COL4A4 COL6A2 COL7A1 COLQ COX15 CPT1A CRAT CRB1 CRBN CREB3L3 CRX CRYAB CRYBB1 CRYGA CSPP1 CTC1 CTRC CTSA CTSF CTSK CTU2 CUL7 CYP11B1 CYP17A1 CYP1B1 CYP2R1 CYP2U1 CYP4F22 CYP4V2 D2HGDH DARS2 DCAF17 DCAF6 DDC DES DHCR7 DHTKD1 DIAPH1 DLL3 DMGDH DMXL2 DNA2 DNAAF3 DNAH11 DNAH5 DNAH9 DNAJB6 DOCK8 DOK7 DPAGT1 DPY19L2 DPYS DUOX2 DUSP6 DYNC2H1 DYSF ECHS1 ECM1 EDAR EIF2AK3 EIF2B2 ELAC2 ENAM ENO3 ENPP1 EOGT EPCAM ERBB3 ERCC6 ERCC8 ETFA ETFDH EVC EXOC4 EXOSC3 EXOSC9 EYS F11 F5 F7 FA2H FAH FAM186B FAM20A FAM20C FANCA FANCC FANCD2 FARS2 FAT1 FBXL4 FBXO11 FECH FGA FGF3 FGF8 FGFR3 FKBP10 FKRP FKTN FLG FMO3 FOXC1 FOXRED1 FREM1 FRRS1L FTCD FUS FUT1 FYCO1 GAA GAL3ST2 GALC GALK1 GALNS GALNT14 GALNT3 GALT GBA1 GBE1 GCH1 GCK GCLC GDAP1 GDF3 GDF6 GFM1 GHR GHRHR GIGYF2 GJA8 GJB2 GJB6 GLB1 GLDC GLRA1 GLYCTK GM2A GMPPB GNAT2 GNE GNPAT GNPTAB GNPTG GNRHR GRHL3 GRHPR GRK1 GRXCR1 GTPBP3 GUSB GYS2 HBA1 HBA2 HBB HESX1 HEXA HEXB HGD HLCS HMBS HNF4A HNRNPU HOGA1 HPS1 HPS5 HR HSD17B3 HSD3B2 HTR1A HTRA1 IARS2 IDUA IFT122 IFT172 IFT43 IFT81 IGFBP7 IGHMBP2 IL10RA IL11RA IL12RB1 IL36RN ILDR1 IMPG2 INO80 INPP5E INS INSL3 INSR IQCB1 IQCE IQSEC1 ITGA3 ITGA8 ITGB3 ITGB6 IYD JAG1 KANK2 KCNA4 KCNA5 KCNJ10 KCNQ1 KCNV2 KDM2B KERA KHDC3L KIAA0586 KIF5B KISS1R KLF11 KLHL10 KNG1 KRIT1 KRT14 KRT16 KRT8 KRT83 L2HGDH LAMA2 LARS2 LDLR LHFPL5 LIPA LMF1 LMNA LPAR6 LPIN2 LPL LRPPRC LRRK2 LSS LTBP2 LZTR1 MAP3K1 MAPT MC4R MCCC1 MCCC2 MCM2 MCM8 MCOLN1 MEF2A MERTK METTL23 MFSD8 MGP MICU1 MKKS MKS1 MLC1 MLLT1 MMAB MMACHC MME MMP13 MMUT MOCS1 MPDZ MPI MPL MRPS7 MTFMT MTHFR MTHFS MTO1 MUTYH MVK MYBPC3 MYH7 MYMK MYO18B MYO5B MYO6 MYO7A MYO9A MYOM1 NAGLU NANOS1 NBAS NBN NCF4 NDUFAF1 NDUFAF3 NDUFB3 NDUFV1 NEB NEK4 NF1 NIPAL4 NLRP7 NMNAT1 NOTCH1 NPC1 NPHP4 NPHS1 NPHS2 NR5A1 NRL NRXN3 NSUN2 NTRK1 OAT OCA2 OPLAH ORC6 OTOF OTOG OTOGL OXCT1 PADI3 PAH PARK7 PATL2 PCCA PCCB PCDH15 PCDHB4 PCNT PDE11A PDE6A PDE6B PDE6C PDE6H PDHA2 PEX10 PEX12 PEX26 PEX7 PGAM2 PGAP3 PHGDH PIAS1 PIEZO1 PIGB PIGL PINK1 PKHD1 PKLR PKP2 PLA2G6 PLCD1 PLCE1 PLD1 PLG PLOD1 PMFBP1 PMM2 PMPCA PMS2 PNPO POC1A POLG POLH POLR1C POLR3A POLR3B POMGNT1 POMT1 POR POU4F3 PPIP5K2 PRICKLE1 PROC PRRT2 PRSS56 PTH PTPN11 PTPN23 PTS PYCR1 PYGL PYGM QARS1 RAD50 RAG1 RAG2 RARS1 RARS2 RBBP8 RDH12 REC8 RECQL4 RET RLBP1 RNASEH1 RNASEH2A RNASEH2B RNASEH2C RNF213 ROBO4 ROS1 RPE65 RPGRIP1 RPS6KC1 RSPH1 RSPH3 RSPH4A RSPH9 RSPO4 RTN2 RYR1 SAMD9 SASH1 SCARF2 SCN5A SCNN1A SEC23B SEC24D SEMA3E SEPSECS SERPINA1 SERPINC1 SETD1A SGCA SGSH SH3TC2 SI SIX5 SKIC2 SLC12A3 SLC17A5 SLC18A2 SLC19A3 SLC20A2 SLC22A5 SLC25A13 SLC26A3 SLC26A4 SLC29A3 SLC2A1 SLC2A10 SLC2A9 SLC34A1 SLC37A4 SLC45A1 SLC4A1 SLC52A3 SLC5A2 SLC6A19 SLC7A9 SLC9A3 SMG9 SMPD1 SNX10 SPATA7 SPECC1L SPG11 SPG7 SPTA1 SRD5A2 SRP72 STAC3 STAG3 STXBP2 SUN5 SURF1 SURF2 TAC3 TARDBP TBCD TBCK TBX5 TBX6 TCTN1 TCTN2 TDRD9 TECRL TEK TENM4 TGFBI TGIF1 TGM1 TGM5 TH THOC6 THSD1 TIMM50 TK2 TLE6 TMC1 TMEM107 TMEM127 TMEM138 TMEM237 TMEM67 TMIE TMPRSS3 TNFRSF13B TNNI3 TOE1 TONSL TOPORS TOR1A TPI1 TPO TRAK1 TRAPPC11 TREX1 TRIOBP TRMT1 TRMU TRPM1 TRRAP TSEN54 TSLIG3C TTC7A TTN TTR TUBGCP6 TXNL4A TYK2 TYR TYRP1 UBA5 UBE3B UBN1 UBR1 UCP3 UFC1 UNC13D UNC80 UPB1 UQCRC2 UROD UROS USH1G USH2A VHL VPS13B VSX2 VWA2 VWF WDPCP WDR11 WDR19 WDR62 WNK1 WNT10A WNT7A WRN XDH XIRP1 XPC XRCC4 YARS2 ZFYVE26 ZMPSTE24 ZNF335 ZNF423 ZNF469 ZNF526

Column: 13073_2024_1307_MOESM1_ESM.xlsx-Table_S4-Unnamed_11
Genes (16): ATP7B BRCA1 BRCA2 BTD GAA KCNQ1 LDLR LMNA MUTYH MYBPC3 MYH7 PKP2 PMS2 SCN5A TMEM127 TNNI3

Column: 13073_2024_1307_MOESM1_ESM.xlsx-Table_S5-Unnamed_1
Genes (57): ABCB4 ABCC6 ABHD12 ACADM ACADSB AMN ANO5 APOC3 ASS1 CBS CDK20 CEP290 CFTR CLCN1 COL4A3 CRAT CRYAB CRYGA CYP1B1 CYP4F22 DARS2 DCAF17 DHCR7 DMXL2 EXOSC9 F7 FANCA FAT1 FKBP10 FOXC1 GALC GDF3 GIGYF2 HEXA INSL3 MCCC2 MICU1 MLLT1 MPL NANOS1 NEB NRXN3 OTOF PADI3 PDHA2 PROC PTPN23 RBBP8 RNASEH2C ROS1 SLC2A10 SLC4A1 TENM4 TSLIG3C UROD VSX2 ZNF335

Column: 13073_2024_1307_MOESM1_ESM.xlsx-Table_S6-Table_S6_Cummulative_gene_carrier_frequency_of_autosomal_recessive_conditions_in_the_Qatari_subpopulations
Genes (150): ABCB4 ABCC6 ABCC8 ABCG5 ABHD12 ABHD5 ACADM ACADS ACADSB ACADVL ACAT1 ACY1 AGXT ALDOB AMBN AMN ANO5 APOC3 ARSA ASS1 ATP7B BSND BTD C12orf57 C7 C8B CBS CC2D2A CDK20 CENPE CEP290 CFTR CLCN1 CNGA3 COL4A3 CRAT CRYAB CRYGA CSPP1 CYP1B1 CYP2U1 CYP4F22 DARS2 DCAF17 DHCR7 DHTKD1 DMGDH DNAH11 DOK7 ENPP1 EPCAM ERBB3 EXOC4 EXOSC9 F7 FANCA FAT1 FGF3 FKBP10 GAA GALC GALNT14 GIGYF2 GJB2 GJB6 GNRHR GPR179 GRK1 GTPBP3 GYS2 HBB HEXA HSD17B3 IL12RB1 INPP5E INSL3 KANK2 KCNQ1 KCNV2 KDM2B KHDC3L KISS1R KRT16 LAMA2 LIPA MC4R MCCC2 MICU1 MLLT1 MMAB MPL MUTYH MYO6 MYO9A NCF4 NEB NMNAT1 NRXN3 OTOF OTOG PADI3 PAH PARK7 PCCA PDHA2 PEX12 PGAM2 PKHD1 POR PROC PTPN23 PYCR1 RBBP8 RNASEH2A RNASEH2C ROS1 RPS6KC1 RSPO4 RYR1 SCARF2 SEC24D SGCA SLC22A5 SLC25A13 SLC26A4 SLC2A1 SLC2A10 SLC45A1 SLC5A2 SLC7A9 SMG9 SPTA1 SRD5A2 SURF2 TBCE TGM5 TMEM107 TMEM138 TREX1 TSLIG3C TXNL4A TYK2 TYR UBA5 UQCRC2 USH2A VSX2 XIRP1 ZNF335 ZNF423

Column: 13073_2024_1307_MOESM1_ESM.xlsx-Table_S9-Unnamed_1
Genes (61): ABCB6 ADRA2B AGBL1 ANLN ASXL1 ATL1 BARD1 BRCA1 CASP10 CASR CTRC DNAJB6 DUSP6 FGF8 FLG GCK GDF3 GJA8 GRHL3 HBA1 HBA2 HMBS HNF4A HNRNPU HTR1A JAG1 KCNA5 KLF11 KLHL10 KRIT1 KRT83 LDLR LRRK2 LZTR1 MAP3K1 MCM2 MEF2A MYBPC3 NF1 NOTCH1 NR5A1 PDE11A PKP2 POU4F3 PTPN11 RET RTN2 SASH1 SEMA3E SIX5 SLC20A2 SRP72 TARDBP TBX5 TEK TGFBI TGIF1 TMEM127 TOR1A TTR WDR11

Column: 13073_2024_1307_MOESM1_ESM.xlsx-Table_S10-Table_S10_Potentially_novel_pathogenic_variants_identied_in_the_Qatari_populaiton
Genes (38): ABCA12 ABCC2 ADAMTS2 ANO5 ATP2B4 ATP8B2 BBS4 BMPER CIDEC COPS5 DNAH11 DOCK6 DST DUOX1 GLDN HPS3 HSPG2 LAMB1 LAMC1 MLXIPL MSH5 NIPAL4 NTHL1 OTOGL PDZD9 PIGM PKHD1 PLOD2 RSPH4A SLC18A3 SLC7A14 SPG11 TMEM216 TRIM8 UNC80 WDR81 WNT3 ZNF335
